Gene lists read by software from the paper's tables and supplementary files (Rummagene). Names were converted to human gene symbols, whatever the organism studied; row order is not kept.

Genes (16): TFPI2, CLDN1, TUSC2, CHEK1, RUNX2, SOCS1, CAV1, IL24, CDK6, SOX11, KLF10, STAT1, RECK, E2F3, RASSF8, TP63
Column: Table_4.XLSX-hnscc-Unnamed_3
Caption: and circRNA were marked in the network as driver and tumor suppressor triads, respectively (**Supplementary Table 4**)  Click here for additional data file

Genes (28): GJA1, AKAP12, TWIST1, MMP9, ABCC4, IL18, FGFR1, FZD2, FOS, ERG, SLC7A1, MCM2, FOXM1, THEMIS2, CDH5, KLF13, DPYSL3, HIF1A, RAPH1, ETS1, KIF21A, E2F2, EZH2, SRGAP1, SERPINE1, KRT7, JAG1, PIK3CD
Column: Table_4.XLSX-gastric-Unnamed_1
Caption: and circRNA were marked in the network as driver and tumor suppressor triads, respectively (**Supplementary Table 4**)  Click here for additional data file

Genes (10): VEGFA, FUS, TNFAIP3, DUSP6, E2F3, TP53INP1, SFRP4, CD44, PRDM1, SOCS3
Column: Table_4.XLSX-gastric-Unnamed_3
Caption: and circRNA were marked in the network as driver and tumor suppressor triads, respectively (**Supplementary Table 4**)  Click here for additional data file

Genes (1129): COL7A1, JARID2, MCTP2, LAMA2, PXDN, KMT5B, PPP2R5D, PFKFB1, ACIN1, WAPL, ADCY2, TIMP3, FYCO1, ARHGEF12, GABRA4, PDIA6, CYB561A3, CCT3, NUTM1, SIPA1L1, SECISBP2L, PPFIA2, SLIT3, IGF1R, CDC45, SUFU, LCP2, PRUNE2, FGA, PKD1, FGFR2, ARHGEF5, FLNA, SCN3A, GPRIN3, PAPPA, RBMXL3, LILRB5, ATP6V0A1, GALNT8, SMARCA4, BPTF, MUC7, SREBF2, ICAM5, CATIP, EPHA6, FLT1, FBN2, SHMT2, CHD5, GATAD2B, SCN5A, PCDH18, ATL3, TNN, DMXL2, JAKMIP1, CYP4A11, MCM5, COPA, RALGAPA2, TACC2, NAV1, NHSL3, GAPVD1, ZNF91, ADAM17, FGB, LRCH2, WDFY3, CFAP54, PIK3C2G, PCDHA1, BIRC6, GRM8, HSD17B6, SEMA3C, ESRP1, SHPRH, PCDHGA8, IGSF9B, LRP1, AGBL3, MYH7B, SETX, ABCG5, NLGN4Y, RAB9B, LRRK2, IGSF10, C8A, DST, COP1, NRXN1, FOXL2, ZFP91, MACC1, COL4A6, PAPPA2, MYOCD, XRCC4, CACNA1S, LONP2, ASCC3, USF3, DRP2, NCOA7, CRMP1, OPA1, CDH23, TF, FNDC1, SLC26A4, DGKD, UNC13A, CDH1, DAAM1, DMXL1, ACVR1B, IL16, ERCC4, CACNA1E, ZEB2, KBTBD3, ZNF420, CLCA2, CSNK1A1L, PFKFB4, CDH18, RIMBP3, SEMA6D, RPS6KA1, PCDHGA2, CIC, MAPK7, HNF1A, SLC39A10, MUSK, CRHR1, DPF2, RANBP17, CXCR4, MACROH2A2, SPON1, PLA2G3, PREX1, TCOF1, GABRA1, DOCK7, PSTPIP1, APC, SEMA3A, PCM1, ZFPM2, VTN, ARHGAP35, SRPK2, ZNF644, PTEN, TNFRSF21, DCHS2, RCOR1, ASPM, IGSF1, CEACAM5, GABRQ, TRERF1, CDKN1A, ASXL2, RCN2, ZNF527, PSME4, CASR, CACNA1A, COL12A1, PTPRQ, METTL21C, ZNF208, PHACTR1, FAM124B, ARFGEF2, RNF10, EIF5A, CEMIP2, ABCA7, PI4KB, AK5, NOS3, TMEM132E, CR2, LAMC3, RNF123, BEND4, BMP2K, SF3A1, SCAP, GYS1, BCL11B, EIF2AK4, CYP11B2, HECW2, SLIT2, CDK9, TRIM66, ACVR1, ARID2, HERC2, KRT72, COL15A1, PLEKHG4B, ITGA1, HMGCL, SLCO5A1, PCNT, MUC4, CNTLN, OTOG, DNER, SND1, C5, PLXNA2, PSAP, CCDC39, COL1A1, FEM1C, LYN, NYAP1, CAPZA3, ABCA13, CFH, FLG, DCC, KCTD8, SYCP2, CDKL5, L1TD1, PCDHA12, SF3B1, PHC1, PTPRK, HSPG2, PDIA4, CSMD2, CEP57L1, KITLG, RFC1, BNC2, HMCN1, GALNT17, MYH1, MKI67, ATF7IP, ZDHHC13, GPR63, ATP13A1, SREBF1, MAN2A2, TRDN, FOXC2, DENND5A, HLA-E, ZNF264, FBXO42, MYO18A, CEP135, PDGFRA, ATAD2, COL6A3, EEF1A1, SPEN, ATP2B2, MAP4K2, APOC3, CTTNBP2, PIKFYVE, SLC24A2, CNTNAP3, DSEL, GRIA2, PRKCA, LGR5, MORC1, FURIN, BLM, PPARA, EHBP1L1, GDAP1, CYP2E1, H1-4, SMARCA2, MDN1, REL, KCNJ3, GMPS, WEE1, NF2, DENND2A, AMER1, CPB2, WIF1, NDST3, ZNF827, SLC16A4, HNRNPUL2, PPP1R3B, NFIC, OVCH1, PPP2R1A, BAP1, POM121L12, TTC28, BAZ2B, GSE1, SCAPER, CAPN15, CKAP5, LRSAM1, ACACB, NUP214, IK, TLE1, NOP56, NEK10, KATNIP, ATP1A4, CDH19, CARM1, HGF, FRYL, UMODL1, CDH8, RP1, PTPA, KIF21B, KIF22, ITGB2, WNK4, CLTC, SLC44A3, SLC12A7, THBS3, PIK3C2B, PDZK1, PCLO, WASHC2A, AKAP4, EGFR, STAT1, COL5A1, ARHGAP10, LRP1B, MAN2C1, SYT3, FBN3, ZNF202, SEMA6C, DZIP3, FLT4, ITGB4, ANXA6, ADAM28, FZD7, NRAS, AXIN1, KCNH7, HEATR5B, TMEM260, NR1I2, PRDM16, BASP1, LRP12, SPATA31H1, TLL1, LTK, CGAS, SPAG9, MYO1G, DNAH9, CPT1A, AHNAK2, NCOR2, MAB21L1, IRX4, DEPDC5, ADAMTS3, CTNNA3, NEDD1, MYH7, GARRE1, SAA2, ADAMTS13, ABCC3, FBXL7, PICALM, CDH7, FAM120A, ZMAT4, CFAP61, ZNF219, PML, DNAH3, CIZ1, KIF1B, CDC7, TRAPPC9, KALRN, MYO10, NSD1, NPY2R, MAST4, ZNF335, PLCG2, AP1G1, DNAH1, TBX18, ERBB3, NFASC, PPAT, SALL3, MTA1, TBL3, FHOD3, LHCGR, CNDP2, OBSCN, ANXA7, CUBN, NUMA1, OPRM1, MGAM, NEB, FBXO38, GABRG1, GRM4, ZNF677, PPP1R3A, PRKD2, COL6A5, NRCAM, RRP1B, FAT3, ABCE1, FAM184A, LSM2, PTPN14, USP48, NFE2L2, NLRP6, NCOA1, BRCA2, RBM33, POLR2B, ABCB5, INSR, IREB2, FLNC, ADGRL3, ADAMTS9, EPHB2, ZFC3H1, PLEKHG1, SPTB, ARHGEF17, NF1, TLR8, MYH2, EP300, ZNF687, TAF1C, UBE3C, CENPE, CREBBP, SERPING1, FAT4, NOX4, SVEP1, PLCB4, SPTBN1, CAVIN1, FGD5, ECEL1, KEAP1, ATP1A3, CRIP3, GCC2, PDE11A, DOP1A, NBPF15, KIAA1549, CNTN6, C1orf94, PHF20, MPRIP, RGPD4, DAAM2, KCNB2, KRAS, PCDHAC2, LDAH, XDH, HIBCH, SCAF4, ASXL3, NRXN3, ANXA13, DENND4A, IGFN1, L2HGDH, PGBD1, FAM234A, ADCY7, ANKHD1-EIF4EBP3, LAMA1, CCDC136, TRPM7, H2AC11, TP53, UTRN, EPB41L1, NUP133, CASKIN2, ZNF716, CFAP58, GFRAL, CACNA1I, RPGR, ADCY5, EZR, SPATA31A1, TSPOAP1, CD19, CCM2, MAP3K15, MCM7, NFIA, FLG2, PEAK1, CHST3, MTREX, ANK2, JAK3, VPS13B, CTCF, HMGCS2, LCE1E, SMG1, VPS51, GSDMC, ATP2C2, BIN1, EIF3B, KLHL32, TGFB1, DDX59, RXRA, GLUD2, NOVA1, NWD2, VPS13A, SMPD2, OR5D14, ANO6, GABRR2, ROR2, UBA6, CFAP47, DHDDS, OR10G7, CSTPP1, MYO7A, JUNB, SLFN11, PLXND1, CTPS2, APOA1, ITPR1, SEZ6L, SMARCD2, NOD2, ITPR3, IDE, POTEH, SOCS6, AKAP11, HSD11B1, COL22A1, ELAC2, HASPIN, PTPN12, ZNF578, CERT1, MLXIPL, MAML2, TNXB, TLN1, TLX3, PDE8A, SPATA16, AMPD3, TTC3, CNTN2, DGKI, TNS3, CACNA1D, MDGA1, BRD7, PIK3R4, TUBGCP6, ADAMTS19, CDHR2, OLFM2, TRPA1, CLSTN2, ZNF451, TSNARE1, COL5A3, RPTOR, CALR, CLEC18C, DIS3L2, OTOGL, PELP1, DDX46, ACAN, TPO, SASH1, OBSL1, SRRM2, VAV3, DNAH6, RGS7, DPP6, DYSF, PRKDC, NOTCH3, COL9A1, SCN7A, ME1, CACNA2D2, ZNF536, BAZ2A, CDHR1, LCP1, CLCN1, ITK, NMUR2, SEC31B, ZFYVE26, CNGA3, DLG2, NALCN, SLCO4C1, SIPA1L2, DNAH12, ATR, ERN2, MYO1H, CPT1B, MUC5AC, PGLYRP4, GRM1, NPFFR2, DHX37, TECTA, LCK, ACOX2, PPP1R12B, RP1L1, B4GALNT3, PDZRN3, XIRP2, STAB1, RPRD2, ZNF394, XPO1, KMT2B, TOP2B, FHDC1, STRADA, AP3B2, CD163L1, LY75-CD302, DDIAS, ANKRD12, HAUS4, ZNF479, KPRP, EML4, COL19A1, PRPF38B, CTNNA2, LRP2, AEBP1, MIER1, LARP1B, THBS2, MYO18B, FRMPD2, PHF2, KCNT2, LILRA1, MAPK9, LRTM3, AHNAK, BLTP2, PTPRN, HGS, RB1, CSMD3, SEMA3E, KDM4C, ATP1A1, WDR33, PLEKHG3, ZNF831, VCX, CPE, CPB1, TRIM67, FILIP1, NPY5R, MAP3K11, H1-5, SRSF6, KIF13B, PLA2R1, TSC2, BTBD18, ITPR2, DSP, CPS1, EXO1, DSCAM, ZNF267, CD80, ITIH5, SRCAP, MCM3AP, HMGCR, ATP12A, AFF4, SCN2A, MGAT5B, COL4A1, ADGRE1, XPO6, C14orf39, SHROOM3, PCDH7, BRWD1, USH2A, PRR16, SMG9, DNAH2, ATAD2B, LAMB3, KHSRP, ADAMTS2, LAMB2, IWS1, PLG, SALL1, PCDHA8, ENGASE, ZNF99, PDCD6IP, ELL2, FAM186A, MYH4, DMD, GNAS, LAMA3, EDC4, NCOA2, ST18, PIK3R1, KRT80, ERICH3, TENM1, BAX, MYBPC2, CUL9, DGKG, ZNF185, EPPK1, NBR1, POLM, ADAMTS10, MCM6, KIF26B, NCKAP5L, CHRNA4, CDH11, FAM13C, ZNF28, TUT7, APBA2, ADNP2, JAK1, GNB5, DAB2IP, SLC9C2, ANKRD30A, DSPP, PLA2G4A, CEP170, PKHD1, RELN, RAD23A, MYO9A, KCNU1, NSD2, ROBO2, AQR, SLC27A3, ADGRV1, OPLAH, MYH6, PTPRZ1, PCARE, CTNND2, CAD, MAGEC3, BACE1, PPM1H, TFRC, SDK1, ALMS1, TNRC6A, MED13, GABRA5, CNOT12, POM121L2, DCDC1, ABCC6, ADGRB1, VIPAS39, LRRIQ1, NBEAL1, MED13L, POTEE, FASN, TRPC6, PDCD11, PHTF2, TDRD6, HECW1, SIGLEC1, SCFD1, PTPRB, UBAP2L, TUBA3C, SIPA1L3, PCDHB8, PCDHB12, ATM, SRRM4, TOP1MT, SPTAN1, MYH14, FAT1, DDX3Y, SNRNP200, OR2G2, KY, ZNF334, ECPAS, DBN1, FHAD1, MPDZ, PLXNA1, USP20, STXBP3, RNF145, PTPN5, PCYT2, SACK1H, PHIP, LGR6, ERBIN, PRR15L, HNRNPUL1, DOCK6, HHAT, SDCCAG8, AMDHD1, BDP1, SFMBT2, USP7, IDH1, CEP68, DNAH14, SDC2, UNC13C, RILPL2, SCRIB, TUSC3, ATG9A, TOGARAM2, TAF1L, NES, PRPF8, ANKRD11, TCF20, RANBP2, SIK2, CHD2, AXIN2, QRICH2, MELK, ZNF135, HIVEP1, MRPS15, PTPN11, ADAM29, MAP3K13, COL1A2, RNF17, DLX5, FGD6, NCAPD3, GEMIN5, TRIM49C, CDC5L, TIAM1, QRICH1, SPEF2, DHX57, CHD4, DHRS3, UNC45B, NCOR1, PCDHA10, CNN2, PI4KA, POSTN, MTMR7, INTS3, ZBTB7C, ARID1B, GRIA3, REV3L, TAF1, RFWD3, EPHA8, GOLGA6L6, ICE1, RAD54B, SH3TC2, SNRPB2, AKAP19, CTNND1, TNIP1, DCAF4L2, BCL9, TGFBRAP1, ACSL1, CD6, MMRN1, IL2RG, KIF15, C9, PCDHB16, SCN9A, PCSK5, TTN, SLC44A5, BCKDK, SEMA5B, MTMR4, MUC5B, MCTP1, AGT, ELFN2, ITGB5, DIPK2A, ERBB4, CABIN1, CTNNB1, GGA2, VCP, CADM2, CIT, IRAK1, STK35, NEO1, FAT2, UBA1, PSMC5, SCN1A, TNS1, OR2B11, DNAH8, FREM2, PHRF1, CHD6, NIBAN1, UBC, APOB, CYLC1, PBRM1, SHANK2, PCDH9, IRX1, KIF20B, ARMCX3, ATRNL1, RASA1, SPHK2, ALB, NUP153, NIF3L1, CEBPZ, ADCY1, SERPINB3, IL6ST, UMPS, GRIA1, ARID1A, KDR, KLHL33, NBEA, ERC1, XPO5, GLI3, ADAT1, MICAL3, KIT, EPHA3, HYDIN, HUWE1, NCAM2, MCM2, DDX53, EPB41L5, NKX3-1, MCM10, DTNA, HAS1, EPB41L2, CREB3L3, KIAA1671, KIAA1210, LPP, SYNE2, HIPK3, DCTN1, FAM171A1, KIF26A, TMC7, AKAP13, F5, MALRD1, SIGLEC12, ZNF681, BOD1L1, SULT2A1, ACAD11, FREM1, DHX9, AATF, PCDHGA10, NLGN1, ANKHD1, IL1RAPL2, FABP1, DEK, PPP3CA, ABCC10, DIP2C, CNTNAP2, OR1C1, CLK4, NFATC4, PIK3CA, PCDHGB7, CHI3L2, PCK1, ADAM18, ADRA1D, DCHS1, RNF213, RPS6KA3, DSCAML1, MYOM1, FAM135B, MYRF, ARAP3, SERAC1, LTBP2, FN1, BRPF1, GLI2, FOXC1, ANKRD36, PDE10A, MGA, SFPQ, PLA2G4C, IL21R, GRM7, SI, MYPN, ASB10, ANKRD30B, GAD2, ATP9A, RAB3GAP2, CP, TJP1, RNF169, TANC1, RCSD1, KDM3B, CCND2, ARHGAP44, CDK13, CFAP46, LEO1, OR5I1, CACNA1B, TOPORS, LPA, PLEC, TMEM247, SNAP91, DENND5B, GPHN
Column: Table_4.XLSX-liver-Column_A_The_genes_from_the_database_DriverDb_and_their_number
Caption: and circRNA were marked in the network as driver and tumor suppressor triads, respectively (**Supplementary Table 4**)  Click here for additional data file

Genes (8): KEAP1, AXIN2, DMD, NRAS, CDH1, FASN, NOTCH3, CTNNB1
Column: Table_4.XLSX-liver-Unnamed_1
Caption: and circRNA were marked in the network as driver and tumor suppressor triads, respectively (**Supplementary Table 4**)  Click here for additional data file

Genes (13): STAT3, VEGFA, BTG3, CDK6, CPNE7, TRIM24, FOXO1, BMP4, TGFBR2, NTRK3, NEDD4L, DKK1, EZH2
Column: Table_4.XLSX-liver-Unnamed_3
Caption: and circRNA were marked in the network as driver and tumor suppressor triads, respectively (**Supplementary Table 4**)  Click here for additional data file

Genes (13): MYC, PPM1D, PHLPP1, RUNX2, CDH2, NRP2, RICTOR, KLF5, TP53, NOTCH2, ERBB2, ZBTB18, ADAM17
Column: Table_4.XLSX-lung-Unnamed_1
Caption: and circRNA were marked in the network as driver and tumor suppressor triads, respectively (**Supplementary Table 4**)  Click here for additional data file

Genes (2193): RYR3, SLC25A13, STAT5A, SYDE1, MR1, TMEM132B, CPNE1, H1-2, LAMC1, ALPK2, EEA1, CD74, ZKSCAN7, FGGY, CHD3, DOCK5, ADGRA1, ZBED5, LRRC32, TMED10, PIAS1, PANK4, TDRD1, SVEP1, CUL7, MORC2, CDK13, IGDCC4, EFNB2, KRT9, PRPF3, NRK, ZNF541, TBC1D17, LATS1, IRF9, ZNF318, NAV2, UQCRC1, LRRC42, PRCC, SYCP1, TOPBP1, TEX15, DAPK1, EFEMP1, EGFR, SREBF1, ARFGAP2, IL1RAPL1, CATSPERE, TFRC, SETX, KRT85, RICTOR, RALGAPA1, ADAM20, KRTAP10-5, CIITA, MYO6, GBP5, TOPAZ1, MYOF, CYP4F11, ABCB10, SPEG, SPECC1, CATSPER3, PCDHA3, KRTAP10-4, HYDIN, KIR3DL2, PGM1, XRN1, CDC20, ITGAE, RUVBL1, PNPLA3, DCHS1, SPAG5, ZNF845, SPTB, ZNF582, NLRP7, KIAA0232, CHSY1, NUP153, MEN1, ZNF841, TRPV6, TBX3, ZKSCAN5, HECW1, VIL1, ZNF687, CAND2, IWS1, CIT, LONRF3, EBP, STAG1, FRYL, RFC4, H2AC8, PCDHGA8, RUFY1, IDE, MED24, ATP6V1E1, PCDHA1, FBXL13, CAMSAP2, MTCL3, RHOBTB3, SF3B1, ADGRG2, IREB2, SMARCA4, AFF1, MOCOS, DNAH2, GEMIN5, ESF1, ABCC1, PDS5A, B2M, CNTNAP5, TMEM131, N4BP1, ARHGEF5, MUC21, CCDC17, MICAL3, SCAND3, ZNF35, SDK2, GRK1, LRP1, PEG3, AKT3, PABPC1, ABCC2, XKR4, CAMTA1, OR4C46, CLEC4M, DDB1, SPAST, HIRA, ALG2, TAF4, STK31, FMO2, ETV1, NEFH, MEIOC, CA12, ZXDC, LONRF2, NRXN1, RNF43, CLSTN2, CHAF1A, URB2, PSMC5, ENPP2, TECTA, SPTBN5, MGAM2, FARS2, LPL, MTM1, CDCA7, SPATA31H1, SPATA31D1, OR4N2, TP73, IPO8, OR6K3, SNX1, SH3TC2, CLTCL1, EIF5, CHERP, GTF3C1, HOMEZ, CLCN6, TRIM28, MYOCD, FES, NBPF11, NRXN2, SLC25A32, ZNF429, KLHL9, ARHGAP9, NUP88, ZNF200, PHKA1, RRBP1, PRMT5, TET1, MAP3K4, DLGAP4, MARF1, GIN1, ANKRD12, FCHSD1, ALG13, SFMBT1, CFAP70, RBM12, RNF6, CDKN1B, CYP51A1, COL14A1, ANO4, HPS5, TRPA1, FHOD3, GTPBP1, KIFC1, SUGP1, NBEAL1, ANKFY1, COL27A1, GMPS, LCT, CSMD3, DOCK7, TRPM5, PM20D2, WDR55, OR13F1, CDC42BPA, TNKS2, FBXO24, GATAD1, LYN, NBPF14, RANBP10, SHMT2, SLITRK2, PLCB1, DNAH8, GAPVD1, MUC3A, ADAMTS19, FLYWCH1, ARID1A, ATP2B2, SVIL, ITPRID2, ONECUT1, TINAG, ATP2B3, MYH6, PAPLN, ATP23, DCUN1D1, NPHP3, CMTR2, HERC2, SMG1, TMEM132D, OCRL, CPD, MAMDC2, ZNF233, SART1, HNRNPK, ZNF420, COL4A5, IRAG1, CDH20, MEI1, PTPRK, XPC, FURIN, NLGN1, PCDHA8, CAPN1, DRC7, NINL, SWAP70, ZNF675, GOLGA6L6, H3C13, FN1, LCA5L, USP34, TBC1D8B, PUM3, ESR1, TRIM9, RARB, NID1, FBXW7, CDC5L, ADAMTS20, IL37, HAND2, SCN1A, AGTPBP1, TERT, COPG1, ZNF627, MIS18BP1, THSD7A, ZNF331, SOX6, TP53, SHPRH, KRT74, DEPDC1, TMEM71, TBX18, AP2A2, ARSB, MPDZ, DUSP18, MED12, SPTAN1, LRFN1, TDRKH, TEX14, OR4K2, PTBP1, HIF1A, CRACDL, CADPS, CKM, CPNE5, MLH3, WDR49, COL24A1, MAN1B1, CCSER1, DLL4, CSPG4, PIK3C2A, PGR, BPTF, FANCC, MNAT1, PPP1R12B, RTF1, CRISPLD1, FGL2, MAP2K4, PARD3, GPALPP1, SLC9A4, RB1CC1, EBF1, KCNQ3, KRTAP1-1, KPNB1, FABP4, ZNF569, GPC3, RFX4, TUBGCP5, SIPA1L3, RBMXL3, LRRN1, TTC28, MAGI2, EGR1, SMO, KANSL1, ADAMTS3, CDHR2, DNAH14, KIRREL3, PRKN, SCAF11, PA2G4, CNOT1, ASPM, GRM3, KMT2A, MAP3K2, MYH9, DEGS1, MYO10, FOXA1, PRKX, ZNF791, MYBPC2, ROCK2, SRSF2, EPHB2, ALLC, ITSN2, PCM1, KIF26B, ZFYVE16, GALNT6, CAND1, IL6ST, PHLDB3, ITGB8, VPS13D, NDUFB5, CBL, DMBT1, CTNND1, GRIN2A, NPFFR2, CYP2C19, GOLGA6L22, AARS1, HEXA, TMEM38B, CDC25A, LRRN3, PRPF38B, CPQ, ARMCX5, GABRA5, FOXP2, TRPC7, UPF1, CALHM2, NFKB2, THBS1, TMEM132C, FRMPD3, PLAT, TNS1, PTEN, IGFN1, PEAK1, SRP72, LARP4B, FRY, ECM2, KLB, PRPF40A, CEP192, SSH3, DBNL, MRC2, DNAH12, KDM6A, PRF1, SPEF2, UBR2, STAG2, IDH1, CAV1, MYH2, CTAGE6, PKP1, ENTPD6, CNMD, FSHR, ATP13A5, SLC30A10, BCKDK, RRP12, ZNF573, SHROOM3, TICRR, PTPN4, TLN1, VWA3A, ZNF510, NOTCH2, GDF10, ZFHX4, SELENOP, OPRM1, SIDT1, LRRC66, MRPL45, KCTD3, RPRD2, TRPM2, MINK1, TSEN54, RGPD4, DOCK10, KIF27, FLG2, ZNF471, RAB9B, NOTCH4, ZMAT1, RAD17, SSX1, GGT1, PLXDC1, SMAD3, UTP18, KCNA5, PIKFYVE, EWSR1, LIPF, CRYBG1, ARHGEF40, RAB10, ATP6AP1, AKAP13, EML1, MCM5, GOLM2, RET, GPD2, GALNT10, MDC1, POP1, DCHS2, TAF1L, GPC5, GTSE1, ZPLD1, CRMP1, WASHC4, RNF146, PRPF19, CDCA7L, ZFP91, NHSL3, ASCC3, KCND1, APC, CFAP57, COL7A1, XPO1, ABCC3, PAK2, FBXW4, GOLGA1, COMP, CCT4, DGKK, LPP, ACTB, RBBP7, COL13A1, BBS10, KRIT1, ARHGAP32, ZNF462, MLLT10, KAT7, PGAP4, JAG1, MAP3K5, RPTN, MYB, PHF14, AKAP8L, TRIM5, CHD1L, CPXM1, MKI67, GRK2, ERBB4, PCNX2, ZNF564, RP1, TBL1XR1, GCSAML, CEP85L, PRP4K, HMCN1, CILP, ERMAP, ATP13A1, SDK1, C2CD5, LPAR4, KIRREL1, ST6GALNAC1, SPRED1, HERC5, TNRC18, TNS3, SPTBN2, TNFRSF10D, PUM2, PIEZO2, ADAM18, SMARCAL1, DUSP9, F11R, TGM3, NSD1, MAST1, ADAMTS1, COL20A1, ELP5, PCID2, OPRD1, PRDM13, TRIM23, H2AC15, SLC39A12, BRD7, MYCBPAP, ARF1, ITK, SLCO2B1, DNAH3, EEPD1, PCDHGA7, VRK3, ZDHHC11, LRRN2, GTF2IRD2, DPAGT1, OTOF, NIPBL, ZNF257, PRDM1, BMPR2, HBB, ECHDC1, DNM3, MAGEE2, NAV1, TOP3A, DNAJC16, CDK11A, EML2, ARHGEF11, IGF2BP2, MYO18A, VWCE, COBL, CACNA1E, STAG3, MACF1, LRP5, WDR59, GALNT13, GRB2, DNAH1, KNTC1, FDPS, PRXL2B, VEGFD, SEMA5B, ACO2, SMCR8, QRICH2, ABCA12, DNMT1, CCDC12, MCM3, KALRN, TBK1, PSME4, SBF2, CBFB, MYH4, FAM13B, CLEC18C, NMT2, DZANK1, DHX30, SLC12A5, KIAA1191, RAB14, DDX21, KDM4A, WDR33, SYNE2, H6PD, KDM5C, WSCD2, TLR3, FLT4, AP1B1, MLLT6, BPIFB1, ITGA2B, SLC39A7, EPPK1, PRB3, NUP107, PCDHB3, ADAD1, ARHGAP39, ROR2, CTCF, NBPF19, ZSWIM3, ABCF3, GOLGA6L10, LIFR, CNOT3, GPATCH1, RB1, CGNL1, CPAMD8, PRKAR2B, PSMD1, CDH15, RNF19A, SLCO3A1, COX15, BAZ2B, IMPG1, YARS1, CDH23, TFPT, ADGRB1, CLK3, SHANK2, USF3, NHERF1, PTPRT, UBE2L3, PHF20L1, ELP1, NCOA6, SPATA31A7, SMARCA1, ATP1A1, HMBS, KCND2, LRRC8A, UBA6, VPS13A, PIK3R1, ZFC3H1, ELK1, KIF16B, WLS, TRIM60, PIK3CA, IGSF9, UGT2B28, ZNF124, ZP4, TENM3, ALDH16A1, DOCK11, IARS1, ZAN, HLTF, TPH2, KRT1, KRT28, UGT8, CHRD, ATL2, FAM117B, IL27RA, HSP90B1, ZSCAN20, ST6GALNAC6, UTP25, MAP3K1, DMXL2, ZNF441, ATP1A3, CATSPER2, OSBPL3, DACH2, MYO16, EEIG1, NUP133, PCDHGB6, PHLDB1, ZNF43, NIN, THRAP3, PIK3C2G, PDCD11, CD1C, TRIM49, SOCS1, MYBL1, USP51, MTNAP1, ATXN2L, LIG1, ACTBL2, ZNF229, BIVM-ERCC5, OR5AK2, SIGLEC9, BRIP1, DNTTIP1, TAAR1, LARS1, CDC7, RPAP1, FEZF2, TBCA, TUBA4A, ARMC9, CLEC16A, GNL3L, MYL9, BAZ1B, OR14K1, FAM91A1, CSTF3, DDX46, FLNA, PIGL, ZKSCAN1, BDP1, GIMAP4, ACTN4, ZNF268, GDPD1, ERICH3, RHOA, ZSCAN32, FOCAD, DENND5B, TRAP1, CNGA3, MTOR, UCHL3, FTSJ3, CTTN, OR4D10, MS4A2, GATA3, OR4Q3, POTEM, DLGAP5, ZBED1, PPP1R10, CBX1, NF1, UBR7, ZBTB7C, DGKD, CSTF2T, OTOA, FAM120C, PDE6A, DGKE, WDFY4, OR13C8, UNC13C, CREBBP, TAOK1, ATF7IP, G6PD, MAGEE1, PKD2, ZNF850, SYN1, MUC15, BOD1L1, KNG1, ANK3, PSMB11, ZNF107, AMER3, ADGRG6, EHD1, FAT1, INTS1, SRGAP1, ADNP, ZNF551, COBLL1, KLHL14, NLRP1, TTK, RCCD1, EIF3A, PIGA, ZFYVE26, FBXO33, EHHADH, SLC43A2, LRRK2, CAT, CHD1, MCAT, FMN2, PIWIL3, KCNV1, ELOA, TEX2, ZNF658, TNR, SRPK2, NARS2, SACK1F, PCDHGB4, ROBO2, PRPF8, RGS7, TRIP11, CYP4B1, ELF4, H1-6, CDK18, TRHDE, GBP3, FIGNL1, COG2, TMEM132E, TAF1, AMACR, GRIK1, SGIP1, ALDH1A3, EHBP1, OR2G3, PLPPR3, SH2B1, ZNF415, JADE3, VIT, PTPRG, MMP24, DLD, ZFR, NBN, MCPH1, ACTN2, CLCA2, ZNF300, BRWD1, BUD23, SUPT3H, NCOR2, POLRMT, GAS6, PIWIL1, MAN1A1, KAT6B, TTC23L, IFNGR1, FNDC3A, CAPN6, CTAGE1, ACP3, TAP1, DENND2A, MT1X, NEUROD6, DDX39A, KIF2B, PDGFRA, LILRA2, CTNND2, MYH10, PLXNA4, SMCHD1, OR8U1, PCLO, ATP10B, SEMA3C, H3C2, SETBP1, GRID2, GABBR1, NBPF15, CDHR1, TFDP1, REC8, TNFRSF1B, TFG, NCAPH, ERICH6B, PARP1, TP53BP2, PPP2R5D, CS, EEF1A1, CYP27B1, GLI3, LPO, CFAP47, DDX42, HEPH, TRIP12, ZNF595, CD1E, ZNF335, RDX, GPRC6A, RREB1, ERMP1, PLA2G6, COL6A3, ADAR, CHD6, BCL11B, BIRC6, GABRB2, TNKS, BAZ1A, AKT1, ZFP3, MAN2A2, CDK5RAP2, GCNA, POLR1A, GRIN2B, SOX11, ZNF292, CEP89, ZNF677, TNFRSF14, OR10Z1, LHX4, SCN5A, TAF1B, DLC1, ZNF676, ZNF821, ARAF, ZNF248, ATP6V1H, SUPT5H, RPA1, TEX55, DNAJC10, IDS, RNF17, ZNF714, EEF2K, DCN, TP53BP1, ACACA, PLXNA2, NRIP1, ZUP1, DEAF1, CHST2, AKAP12, CNTN6, CFP, SEC24B, LIMK2, HNF4A, ZNF423, GORAB, TMEM209, CEP43, MARK1, CYLD, BTBD18, GOLGA3, CHD7, EIF3B, ZSWIM8, MAGEL2, ADSS2, ARID4B, ZSCAN5A, RXFP4, EIF4A2, ZNF804B, TRAF6, GPR34, MYO9A, RXRG, NPC1, CDH9, DRC9, DOCK6, ATM, PGK1, PDE7B, ASXL2, HCAR3, VSTM2B, GPR142, ABCA7, SEMA6D, BCAN, NPHS1, MCOLN2, CDK6, BABAM2, CAMSAP3, EPS15, FBXO11, IGSF1, ZNF700, SLC26A4, TEK, DYSF, KAT14, RGPD8, IBSP, SYTL1, DTNB, STAT2, NFKB1, EHBP1L1, TUBGCP3, GSK3A, SYT17, ELP3, DSC3, SYBU, ATXN1, GLUD2, NEDD4L, SPICE1, GLYATL2, HS6ST2, MAEL, ZNF333, DROSHA, RIMBP2, TC2N, USF1, CRB1, DNAAF9, MEX3A, PCDHGB1, GNAS, FOS, SENP1, IRS1, NES, ZBTB49, ANKRD36, AFF3, USP4, PPP1R15A, CXCR1, AP3B1, THBS3, ACSBG2, ART1, DAZAP1, SMG5, FAT2, PPRC1, RPN1, PCDHA5, ATP13A3, L1TD1, RAB3GAP2, GLG1, CCDC88A, EPHA6, CCAR1, DSN1, TRAK1, EIF4G1, A2M, NLGN2, SCAF8, DUSP1, SAMD9L, THRA, AGAP4, TRPC5, ABCC12, BRCA1, MAML3, CBLB, DDAH1, LRRC37A3, EIF2B5, GABRG2, IFT81, SIX6, SYNGR4, ARFGEF3, KIF14, SLC22A14, NKTR, IVD, SETD2, LAMP2, PEX7, HAVCR1, DGKG, TTC4, UBC, QSER1, ADGRG4, TTC21A, CAPRIN2, NEURL4, F8, NOC3L, IQGAP1, PNLIPRP3, PPL, LYST, MYNN, CDK11B, CSNK2A2, LONP2, CPSF6, CNTN3, GALE, AMPD1, PLK1, PTCH1, COP1, ADAM32, FMNL3, ZNF263, ALPK1, CNKSR2, SLC25A14, EDC4, SSX7, ANKRD11, COL5A3, ALAS2, GRB7, HADHA, ZBTB43, MYO5A, RAPH1, NFE2L3, CEP250, TMF1, VLDLR, IGF2R, SLX9, NUFIP2, CMYA5, OR6A2, ERBB3, SEMG2, ITGB2, TRAM1L1, FLNB, EML5, DKC1, CDK16, ANKRD36B, PLPP3, NRP2, CDH26, PRDM5, MYBPC3, NARF, ERBB2, C16orf96, IFI6, ANAPC1, ZNF518B, UBXN2A, UTP14A, SPANXN2, TH, ANKRD35, MICU3, MAPKAP1, SGK2, ABCA13, IQCB1, PNPLA8, SSTR4, THAP5, PRKG1, TNIK, ABL2, UNC13D, DLL1, FGG, PHLDB2, LMTK2, MAGI1, ELFN2, SRGAP2, ARHGEF2, POM121, SLC22A11, C5, PDILT, DCLK2, STAT1, DLG1, MAST2, GK, DARS1, LMTK3, EIF4G3, ZNF135, MED23, DDX6, STAP2, RPS6, PAM, ADGB, ADGRL3, DMD, CORIN, NELFCD, PPFIA2, KIF13A, ACTA2, DZIP3, USP31, ATP12A, NEB, MYOM2, TRIO, TCAF2, HSPA4, PPIAL4G, PREB, BEST3, SHISAL1, PPIB, FBN1, ACSL5, APLP2, AUTS2, FLRT3, CDC42BPB, DNHD1, PSMA5, KIAA0319L, APBA2, ZFPM2, UBASH3A, NLRP11, ZNF133, TNK2, CPEB2, UBE3C, SLC25A44, GDA, DPP3, TAOK2, MROH1, ZNF473, ERCC4, PRRX1, PAXBP1, TCF20, NFATC2, ALMS1, MAJIN, AGO4, SF3B2, USP21, PPFIA4, POU2F1, MAP1B, GART, MMP9, HSPA14, ADAMTS6, NEK5, TDRD12, PFKM, SERINC5, BTRC, LRIT3, GRAMD1B, NCAM1, C14orf39, SLC39A8, EEFSEC, IMPG2, NUP210, ZFP36L1, PKHD1L1, TIAM1, SPHKAP, RABGAP1L, NUTM1, PRKD1, WNK1, BUD13, EXO1, CASP8, KDM3B, MRC1, DNMT3A, MCM4, MYO5C, CD248, EXTL3, ENTR1, AMDHD1, LPGAT1, SRCAP, NOS3, TERF2, PHF24, TTN, CDR2, PLOD1, NTRK1, PCDHB14, EPC2, DNAH6, AKAP6, MEGF10, KBTBD7, ZNF12, MARK4, MAT2B, MAP7D3, PDZRN3, YWHAZ, SLC10A5, SLK, FLNC, PARP8, ADGRB3, SWT1, NLRP3, CHRNA4, OR2B2, ZFP30, DNAAF3, BIRC2, JAK3, ZNF721, PCDHGA10, TSGA10, ZNF175, SCN9A, VCPIP1, PKM, PIK3CG, OR1J1, VAX2, ARHGEF7, FYB2, SLC4A1AP, ABR, EFTUD2, EPS15L1, PCDH9, TNNI3, TANC1, TSC2, CDH12, LAMB3, TRIM33, POTEH, PARP3, USP47, PLCL1, USP37, SCN10A, C7, UBR4, ARHGEF1, DGCR8, PPP3CA, HNRNPM, CASR, NIBAN2, COIL, TXNIP, PRKCA, NLRP5, SLC39A6, SMG6, SUCO, LDHA, VANGL1, CLIC5, SPATA13, PDS5B, KPNA7, CA14, POLR1B, PCDH18, PCDHB16, SLC20A2, TMEM151B, AARS2, PTPRZ1, NBPF10, ZNF180, GRHL1, SEC24C, LETM1, FRMPD2, DACT1, MAP3K10, NCOA3, SULT1C3, MTCL1, RPS6KC1, BRWD3, ATP4A, COPB2, LRTM3, COL6A2, PRKD3, SNRNP200, HCRTR2, OPHN1, CD46, DNAH9, PKN2, PRAMEF1, SLC9C1, GPC2, FOSB, RAB11FIP5, CPEB1, NBPF26, CCNYL1, NLRP8, TJP1, AHCYL1, USP11, ANK2, UBN1, RBP3, LRCH1, NOL10, PRSS38, MGAM, DSP, UBR5, SPPL2A, MICAL2, PARP10, KLHL1, SPECC1L, CDCP2, UNC5D, MDN1, ZNF773, ZNF532, WASF3, PHACTR2, UBE2O, KDM5B, NAB2, PON1, CRYBG3, HSD3B2, POGZ, GAD2, CTH, AOAH, ITCH, KCNB2, DDX5, KCNJ15, NDRG2, DNAJC6, CACNA1A, KIFBP, PXDNL, EFCAB5, SIGLEC12, TRIOBP, NBPF9, FAM184A, PLEKHG6, PKP2, PAPOLA, HPS3, USP42, MRGPRX1, DAB1, CYB5R4, MCM3AP, WRN, TM4SF5, PCDHA6, HDLBP, SP3, ITGB5, CNTNAP3, ANLN, ESYT1, NPAS4, CHD4, BBS2, CYP3A4, VWF, RIC1, MYO1E, IGSF10, HTT, GCC1, DOT1L, HIRIP3, DVL3, CHST15, CDKN2AIP, TPO, PCYT1B, DCBLD2, FLVCR1, ACSL1, VAV1, ASIC3, SUPT6H, CHRM2, LRRK1, ANKEF1, HSPG2, ZNF681, CPAP, PARD3B, EPB41L2, COL1A2, FMO1, FRG2C, DYNC1H1, KIF1B, GSPT2, HLF, PMS1, TNXB, GRIK5, BROX, MIP, ZFP36L2, JUP, PRRC2A, DDX24, ADAM30, POMT2, TRIM77, AGBL2, NME7, ZNF649, PCDHB7, STX3, OBSCN, CELA1, KCNK9, PDZD2, RAB3C, MLPH, KCNK18, SLC4A5, ELL3, SLC8A1, ELN, PDP2, TRPC6, CACNA1C, TM9SF3, BLTP3B, CHST9, SPTBN4, NPIPB12, ANKRD46, BIN2, PRKDC, ABCB4, AP3D1, PREX1, YIPF4, SOS2, CDH1, MAP4K5, PTPRQ, GMEB1, BAX, EIF2AK4, TMEM63C, CYRIB, EXOC5, ZNF347, SYCP2, NBPF12, PIK3C2B, ZMYM3, RUNX1, RAD51C, ARHGEF17, MYO15A, SLC17A4, SHANK1, NCOA5, DCP1B, MBOAT7, SCN2A, ZHX1, AURKA, SPINDOC, KRT23, RBM20, HIVEP2, KRAS, SMARCA2, KBTBD6, XPOT, SH3BP1, RBM4B, ARSK, VPS13C, APOB, SFSWAP, FGFR2, RHBDF2, TAF1A, STAU2, TBC1D13, FST, ZNF585A, GRID1, SEC31A, CHI3L1, KCNQ4, INTS6L, RPL12, STAB2, ZNF587, ATP8B3, BRPF3, PLEC, STARD3, JAK2, ZNF567, PCDHB4, DST, EIF5B, ITIH5, CARD6, ANKS1B, CASP8AP2, ABCA8, POLR3B, FUBP1, PCDH19, HDAC5, ITPR2, CRNKL1, PLCB2, SYMPK, RSBN1L, CCDC9, RASA1, SLTM, PCNT, WDR17, ZBTB35, TSR1, SGCB, PCDHA2, ITPR3, GIMAP8, PLEKHG4B, KIT, LTA4H, ADAM19, ADAMTSL3, WNK2, A2ML1, ESCO2, YTHDC2, NOLC1, LPCAT1, LRRC8E, UGT1A4, SPG11, MAGEA4, TRMT2A, FAT3, PI4KB, MYH8, SCN4A, GCC2, ACLY, HMGCR, PITX2, PLXND1, EFCAB3, RBM25, NPIPB4, ROBO3, PPP1R1C, VIRMA, RBM19, TENT4B, FMC1-LUC7L2, CR1, FAP, DRP2, SLC2A12, EPRS1, DIAPH1, ADGRL2, PHACTR1, ATRX, DNAH11, PALM2AKAP2, RALGDS, POMK, KMT2D, HEATR6, KIF1A, TRA2A, MTSS1, DAAM1, ITGA8, MYO5B, MUC16, MFAP5, SPHK2, HTR2C, CELSR2, ZNF680, HAL, CDH3, KLHL31, CTNNA2, SLITRK3, NOS2, NLRC3, PCDHGA3, CELSR3, DHDDS, MAB21L1, ZNF329, JAKMIP1, BRD4, MAPK4, ZNF75D, PKDREJ, SMAD4, CCNT1, NEXN, INSR, YLPM1, DENND4B, SIPA1L1, RXFP2, LGI1, ZNF106, KMT2C, CEMIP2, BRAP, SYT16, ATP2A1, RGSL1, PRKAA1, NOBOX, KCNH7, CLCN3, PHKA2, CSMD1, COL3A1, NUP155, MGA, LAMA3, HMGCLL1, HYOU1, ANKHD1-EIF4EBP3, COL5A2, SCD, UNC79, BCL10, CTPS2, GTF2IRD2B, HAUS8, PIK3CD, ACTA1, IL11RA, ZFP62, CPSF3, PPARG, C1orf116, FBN2, PJVK, CLASP1, NCOR1, SLFN13, ZNF84, KIAA0586, ZC3H12B, PLCH1, NFE2L1, IL4R, IFNGR2, TNC, PCDHGC3, TCHH, OR5M1, SATL1, GDPD4, PCDHA7, MEFV, SLC30A1, GSE1, NRDE2, ABCF1, ZNF718, BRCA2, ARID1B, LGR4, SEC23B, SIN3B, BAZ2A, LRP12, TRIP10, CEP152, AKAP8, METAP2, CNTN2, AQR, TTI1, LTK, MRPL19, PTPN12, MBD6, COL1A1, SACK1A, OR7A5, RBM15, FGFR1, PMS2, AANAT, CENPF, PTCHD4, HS3ST4, ZNF184, MPP4, AOX1, ZC3H7B, RIMS2, AOPEP, LSM2, CACNA1S, PI4KA, TGFBR1, ABI3BP, LRIG1, HRNR, AHNAK, CWH43, AEBP2, TRIM2, GNAI2, SYDE2, FLG, SORBS1, GALNT1, GAB3, EDNRB, NRDC, TF, BBS9, PITX3, RALGAPA2, PREX2, ACTG1, COL4A1, POU2F2, RELN, PRKCI, STARD7, CD34, LTBP2, ENPP5, USP10, ABCA2, SLC25A2, ATXN3, L3MBTL2, DIP2A, ZNF534, UPF3B, SNRNP40, DPP8, CASK, ADAM11, VPS26A, RARS2, TGIF2, OR13J1, HCFC1, REPS1, HUWE1, OR13G1, JPH1, RAD18, NEMP1, RAPGEF4, RGS22, EPHB1, ZNF8, CLK1, ZNF555, ARHGAP12, MKX, TRRAP, DDX18, SACS, MAMDC4, TIAM2, TRIM67, MPP1, PCDHAC2, LAMA4, ABCA10, ITIH4, PROX1, CRTAM, SLC22A10, FAR1, TPR, SRRM2, DENND1A, ZNF521, SELENBP1, KLF4, ALK, PTK2, APEX1, ASL, DGCR2, NRCAM, AHNAK2, EXOC4, IRS4, IL1R2, GRID2IP, A1CF, LY9, VCP, ZNF623, KMO, PHC2, NOP58, NPIPB5, MUC4, REPS2, ZNF585B, CDC42EP1, PHC3, EP300, DPYD, P2RY1, PPFIA1, FAM193A, KIF21A, ZNF470, KMT2B, PEX6, CXCR3, COL4A6, UNC13A, NCDN, KRT2, PLXNA3, SDE2, RANBP2, PYGL, SORL1, MUC5B, PLCZ1, FNDC1, TOGARAM2, ITPR1, PCDHGA2, ZC3H15, TOP2A, TG, PCF11, SMARCD3, CDK4, PASK, PRODH2, HIVEP1, ARFGEF1, PNPLA7, RIMS1, ARL6IP6, MADD, TSPAN11, NCAPD3, ACVR2A, MON2, STARD9, KLK3, ZNF814, ITGB4, PATJ, ZNF25, NOL11, PLD1, GPR179, CHGB, MTMR12, ABCB11, CAST, AKT2, CLCN2, SLC27A4, MZB1, STX5, ACIN1, RETSAT, FATE1, KIN, RBM44, DUOX1, CWF19L2, HDAC6, LAMC3, SYNE1, CSMD2, SEC22A, PCK2, NDUFV3, TBC1D15, SYP, SPEN, SMC2, CLOCK, LILRA4, NUMA1, UGT1A9, RBMXL1, ATP6V1C2, GBE1, POLR3A, CHDH, SCAF4, TMPO, KIF7, FBN3, COL4A3, USP9X, DLG5, STYK1, GCN1, TEP1, RAB6A, SCAPER, FAM171A1, CABYR, DSPP, APAF1, FMO5, GRXCR1, DUSP16, SPTBN1, BCR, VPS13B, ZNF652, MCM7, KLHL7, CFAP61, SEL1L2, MECOM, NOTCH1, ACSS3, LYSMD1, ARFGEF2, NRXN3, SLC7A9, CEMIP, EXPH5, SMAP1, SMYD3, NCKAP1, RAB23, NBAS, ST18, MYLK, CNOT12, POM121L2, REV3L, SREBF2, CPS1, PSMD2, GDAP1, BCAT1, ABCA9, ZNF91, TRPC3, PCCA, EHMT1, ALS2, CACNA1B, LTBP4, CCT5, ZHX3, RYR2, ALG10B, KLHL5, URB1, SMAD2, MME, LINGO2
Column: Table_4.XLSX-breast-Column_A_The_genes_from_the_database_DriverDb_and_their_number
Caption: and circRNA were marked in the network as driver and tumor suppressor triads, respectively (**Supplementary Table 4**)  Click here for additional data file

Genes (5): SFRP4, GLI1, CFTR, RUNX2, PRKCD
Column: Table_4.XLSX-breast-Unnamed_3
Caption: and circRNA were marked in the network as driver and tumor suppressor triads, respectively (**Supplementary Table 4**)  Click here for additional data file

Paper: PMC8149909 (part 2 of 5)
